Gene lists read by software from the paper's tables and supplementary files (Rummagene). Names were converted to human gene symbols, whatever the organism studied; row order is not kept.

Genes (106): TRAM1L1, HMGCR, RCE1, ERP44, GPAA1, AFG2A, P4HB, COLGALT2, STX5, ARCN1, EXT2, PIK3C2A, ASPH, ERGIC3, AFG3L2, EIF2AK3, TMED2, PIK3CB, ADD1, SRPRA, COPE, VCP, UGCG, SEC62, SSR2, ATAD1, COPZ2, DLL1, COPB1, POGLUT1, SREBF1, MESD, HSP90B1, ELF3, BCAP31, UGGT1, RPN2, COPG2, DERL1, LLGL1, RABAC1, TXNDC5, GOLGA2, KIF5B, PRKCSH, ALG12, EXT1, SCD, GORASP2, DDOST, CREB3L3, ERP29, CALR, SURF4, DGKI, ATF6, RHBDL1, RAB1B, PDIA3, SEC24B, NAPA, HSPA5, ERO1A, SLC2A8, VAV2, RHOA, POFUT1, SAR1B, ATP2A2, SCAP, RFNG, USO1, PIGA, ARIH1, WNT4, AP3D1, ALG10, RYR2, CANX, PORCN, ERN1, OPN4, CES5A, TOR1A, PIGF, PIGT, SEC23A, PIK3C3, PIK3R3, SEC31A, ALG6, ALG8, COPA, SEC61G, KDELR1, ITPR1, RAC2, EXTL3, PROM2, POR, CDC42, LMNB1, ECD, DPM1, SULF2, HM13
Column: ppat.1000110.s003.xls-Sheet1-Unnamed_11
Caption: 2B. Sar1-depleted S2 cells also displayed dramatically reduced levels of Brucella replication (Table 1, **Table S3**)  Effect of ER-associated cellular factors on Brucella melitensis replication(0.10 MB XLS)  Click here for additional data file

Paper: PMC2453327
